Paper: PMC8693439
Source: Rummagene, which extracts columns of genes from supplementary tables. Genes are given as human symbols even where the study used another organism, and not in the table's order.

Column: CTM2-11-e601-s001.docx-3-Gene
Caption: is outlined in Figure 1A, information on the eight datasets is summarized in Tables **S1**  Supplementary information  Click here for additional data file
Genes (76): TRIOBP, SOX5, SHANK2, VWA3B, DIDO1, PAN2, CDH16, AFF4, PPFIA2, PHLDB2, ITGA4, GYS2, STON1-GTF2A1L, SMARCA2, ICE1, TMEM132D, ADGRL3, SHANK1, CADPS, NES, RB1, DENND5B, KIT, PIK3C2A, NFE2L2, SPEN, CTNNB1, GABRA4, ADAMTS16, KIF21A, TANC1, DLC1, GPR158, ZNF394, ZMYM4, RNF123, ZNF600, N4BP2L2, PSIP1, SBNO1, MEGF8, FER1L6, ALAS1, NSMAF, C2CD3, ADAM10, TCF20, FANCI, GNA13, UVSSA, NCOA3, TMCO4, DNAJC6, TRANK1, RELN, CD163L1, AKAP9, INO80, METTL3, LRPPRC, NLRC5, SMG1, ARID2, TP53, RNF19A, SKIC3, SLC38A10, FGFR3, SCAPER, KMT2A, GRM5, SSH3, TNRC6A, MED12, COL6A6, STAG2

Column: CTM2-11-e601-s001.docx-4-iCS1
Caption: is outlined in Figure 1A, information on the eight datasets is summarized in Tables **S1**  Supplementary information  Click here for additional data file
Genes (30): CXCL10, PDCD1LG2, GNLY, NT5E, ZBED2, SERPINA1, TGFBI, S100A8, MT2A, CCL13, GZMA, CXCL5, CXCL11, G0S2, KLK5, IDO1, GBP5, WARS1, SAA1, MMP12, PDZK1IP1, CCL3, CD274, PRF1, NKG7, LAG3, CCL8, CCL4, SPHK1, GZMB

Column: CTM2-11-e601-s001.docx-4-iCS2
Caption: is outlined in Figure 1A, information on the eight datasets is summarized in Tables **S1**  Supplementary information  Click here for additional data file
Genes (30): PRELP, APOD, SYNPO2, MYH11, COL14A1, GABBR2, PLA2G2A, SPON1, IGFL1, CASQ2, PODN, SMOC2, PTGIS, KRT23, CLDN3, ELN, KCNG1, C7, NCCRP1, MFAP4, AOC3, GATM, IRAG1, PGM5, TMEM119, HSPB6, CCR7, LMOD1, PTN, PCP4

Column: CTM2-11-e601-s001.docx-4-iCS3
Caption: is outlined in Figure 1A, information on the eight datasets is summarized in Tables **S1**  Supplementary information  Click here for additional data file
Genes (30): CRTAC1, CYP3A5, HSD17B2, SLC44A4, SLITRK6, ATOH8, PHGR1, ERN2, KRTAP5-9, ADGRF1, SIGLEC15, AGR2, FAM3D, CLCA4, PTPRR, TFF1, FABP6, FOXQ1, AQP3, SLC14A1, HPGD, SPINK4, CTSE, EEF1A2, BTBD16, SHH, EPHB6, ANXA10, FGFR3, PNCK

Column: CTM2-11-e601-s001.docx-4-iCS4
Caption: is outlined in Figure 1A, information on the eight datasets is summarized in Tables **S1**  Supplementary information  Click here for additional data file
Genes (30): ALDH3A1, KRT4, ZIC2, ADAM23, ABCA4, CCDC190, SCGB1A1, MUC4, ADH7, OLFM4, PRSS12, DAPL1, IRX3, SLC7A11, CALML3, CEACAM6, RASAL1, HOXD13, CEACAM5, NXPH4, KRT15, CBX2, MAP2, SOX2, SOX21, TMPRSS13, NRARP, CELSR2, AKR1B10, SERPINB5

Column: CTM2-11-e601-s001.docx-5-Symbol
Caption: is outlined in Figure 1A, information on the eight datasets is summarized in Tables **S1**  Supplementary information  Click here for additional data file
Genes (81): EAF2, NPIPB15, TRAF4, ABCB4, PAX7, RASGRP3, CDC25A, BACH2, CD22, CCR10, IL4, GAL3ST4, NIPSNAP3B, ANGPT4, UBASH3A, GALR1, PGGHG, IFNG, MZB1, CRTAM, ST6GALNAC4, IL17A, H2AC8, MAST1, TCL1A, ZNF324, CHI3L2, IL9, UGT2B17, IL4R, ZNF286A, BLK, MEP1A, MROH7, RCAN3, GPR18, RPL10L, BEND5, TOP6BL, CD72, ETS1, REN, CR2, IL26, IL7, HHEX, SKA1, ZNF263, CD8A, CD8B, PDK1, WNT7A, ICA1, FLT3LG, FBXL8, ADAM28, TNFRSF17, SP140, BRAF, SLC12A1, CXCL13, RRP9, TGM5, ORC1, ANKRD55, EPHA1, MANEA, IL3, CXCR5, ABCB9, DENND5B, MAN1A1, LEF1, AMPD1, BCL7A, MAP4K2, DSC1, SPAG4, KCNG2, EPB41, FZD3

Column: CTM2-11-e601-s001.docx-5-Symbol_1
Caption: is outlined in Figure 1A, information on the eight datasets is summarized in Tables **S1**  Supplementary information  Click here for additional data file
Genes (84): KLRF1, GZMK, FRMD8, PPBP, FCN1, NPAS1, CRISP3, TSHR, MMP9, GZMA, HIC1, PDCD1, CSF1, IL21, ST8SIA1, NAALADL1, CEMP1, LILRA4, NCR3, KIR2DS4, UPK3A, PMCH, GPC4, MARCO, TTC38, KIR2DL4, TNFSF14, CCND2, CXCL5, APOL3, COL8A2, BARX2, ASGR2, PLCH2, SSX1, ARRB1, RYR1, CD7, CCR2, TEP1, KIR3DL2, ACHE, ADAMDEC1, CD5, CYP27A1, CD33, KIR2DL1, EFNA5, SIT1, SEC31B, IL12RB2, ZAP70, ICOS, PLA2G7, CFP, NTN3, KIRREL1, SKAP1, CTSW, SLC7A10, S1PR5, APOL6, CDHR1, PASK, CD70, DCSTAMP, MAP4K1, CTLA4, DEFA4, BHLHE41, ZBTB10, ZNF135, ZNF442, TRIB2, FOXP3, TYR, CDH12, CHI3L1, KLHL22, LAIR2, CD1D, ASGR1, CDK6, KLRC3

Column: CTM2-11-e601-s001.docx-5-Symbol_2
Caption: is outlined in Figure 1A, information on the eight datasets is summarized in Tables **S1**  Supplementary information  Click here for additional data file
Genes (90): BIRC3, ADGRE1, CD86, FRMD4A, CCL8, CD68, ARHGAP22, SIGLEC1, EPN2, CLIC2, HESX1, DAPK2, PPFIBP1, ARVCF, GFI1, NOX3, NPL, ADGRG3, ETV3, CD4, HTR2B, GPR183, TREM2, IL5, SCN9A, IL1B, TNFAIP6, C1orf54, DEPDC5, ADAMTS3, PLA1A, NTRK1, FAM174B, TEC, CXCL3, CYP27B1, CRYBB1, NOD2, CCR3, CCL20, IL12B, CD1A, CHST7, FAM124B, SLAMF1, CCL18, MACF1, DHRS11, CCL14, RNASE6, MS4A6A, CCL23, ADGRE3, DACH1, MAP3K13, CLEC4A, GADD45B, CCL1, AZU1, WNT5B, ALOX15, PDCD1LG2, BCL2A1, CD40, SLC2A6, EBI3, CD1C, CXCL11, MMP12, TNIP3, TLR7, GPR65, NME8, CXCL10, CCL19, SOCS1, RENBP, C3AR1, ADRB2, HOXA1, HRH1, GIPR, CLC, CXCL9, CD1B, CCL17, CCL22, MS4A2, CD1E, IL5RA

Column: CTM2-11-e601-s001.docx-5-Symbol_3
Caption: is outlined in Figure 1A, information on the eight datasets is summarized in Tables **S1**  Supplementary information  Click here for additional data file
Genes (90): PLXNA2, VNN2, MEFV, TIE1, MNDA, ADGRL4, P2RY14, CXCR1, VEPH1, P2RY10, REPS2, KDR, SAMSN1, RNASE2, ZNF165, PKD2L2, HAL, TREML2, FFAR2, ESAM, NFE2, FCGR3B, P2RY13, INKA2, FPR2, MAK, COL6A2, SHE, TNFRSF10C, DIPK2B, TREM1, SMPDL3B, HHIP, PEAR1, LST1, CEACAM3, CSF3R, BMX, CREB5, HECW2, EDN1, PDE6C, NR4A3, TAGLN, MGAM, HSPA6, PGLYRP1, OSM, C5AR1, RRP12, BCL6B, CXCR2, SHANK3, COL1A1, MMRN2, ZNF222, PALMD, PGF, P2RY2, BMP6, STEAP4, SMPD3, MMP25, PAMR1, COL6A1, PTPRB, APLN, MYCT1, CDH5, TEK, VWF, IRAG2, EMCN, AQP9, ESM1, CLEC14A, ROBO4, CAVIN2, DCN, GREM1, RGS1, BTNL8, TRPM6, RIPOR2, MMRN1, CDA, ACVRL1, COL3A1, MXD1, FPR1
